Source: Rummagene, which extracts columns of genes from supplementary tables. Genes are given as human symbols even where the study used another organism, and not in the table's order.

Genes (5): IFITM2, IFITM5, IFITM10, IFITM3, IFITM1
Column: 12864_2015_1778_MOESM8_ESM.xlsx-Sheet1-Supplementary_Table_3_Nucleotide_substitution_model_selection_implemented_in_DATAMONKEY

Genes (539): STK40, CTH, SFRP5, PRKCD, SLC13A2, HSPB7, ERAP1, MGLL, HMOX1, COLEC10, LGALS3, PLEKHB1, IFITM1, PADI3, SLC41A3, SMC2, NUAK2, FCHO2, POLR1E, WIF1, FER1L6, C5orf63, SERPINB1, RGS1, SLC6A20, KRT20, HMGCR, ATP8B1, MXI1, MTAP, RNF122, AQP7, PHLDA2, PTPRR, FGF19, SLC51A, SACK1G, SACK1B, NTN1, ATP5F1A, FOSL2, TRIB1, MYOCD, AP3B1, TRPM5, SCGN, DSEL, PM20D2, TRIM14, RIOK2, RGP1, UPP1, CSRP2, COQ9, SMO, CHMP1B, F2RL2, CRY1, PARP8, OTUD1, IFITM3, MME, APOA1, MTDH, ZNF692, SPTLC1, PCSK5, XKR9, GDPD1, NDUFS4, DAPK1, PRAG1, PRXL2C, REM1, FGF3, ARB2A, CDO1, EPHB3, NOXO1, EMB, RAB40B, SFXN3, LMBRD2, PLIN2, FABP6, TARS1, ATG10, MALL, STK17B, SSTR2, SNTB2, TCN2, SMPX, CAMK1G, TYRO3, MRPL50, ARL2BP, VIPR1, C7orf57, TNK2, MAST4, RARRES2, GRHPR, RPL37A, TMEM171, DCAF10, MRS2, CRIP2, SLC25A48, NAPEPLD, MSH3, HMGCS1, PLEKHS1, SUSD2, PCDH10, LPAR5, ACAA2, MBOAT1, MAN1C1, RPS28, VTN, EREG, ABCG5, ZP4, MTTP, FOCAD, EEF1A1, LIMK2, EPHA2, CA6, PYROXD2, SLC1A6, TPGS2, SRFBP1, PACS1, VIL1, VCP, TBC1D2, AHCYL2, ZBTB5, P2RY4, TAX1BP3, NGEF, NEDD9, GAK, MRPS30, SACK1H, ABHD17B, ZBTB20, WDR36, HNF4A, SNX24, NPTX2, AQP5, PHAX, GOLPH3, IAPP, AMPD3, CAPN8, SCNN1A, CWC27, IQGAP2, MSMO1, RIPOR1, SLC4A2, VIP, LDHA, FTCD, CLCA1, PTCH2, PIAS2, SMAD2, PLVAP, MYO7B, LRRC15, GNE, SYT7, ADGRG4, PIK3AP1, HNRNPK, PRKG2, GLDC, CLIC5, COX7C, AGAP3, ABCG8, NANS, EPG5, RETREG1, RBP7, NT5C1B, NDRG4, N4BP2L1, TDRD7, CNDP2, SLC43A2, SLC26A6, TOM1, TRAK1, LRAT, BRIX1, F2RL1, FSD1L, UTP15, TRAK2, SRP19, B3GNT5, NRN1, DPEP1, GAL, USH1C, ADGRG2, ID3, UBAP1, PLAT, SLC10A2, NIM1K, AREG, RHOD, MUC13, LYSMD3, HTATIP2, PHLDB2, SERPINB6, FABP2, ITGA11, SERINC2, CR1L, FEZ1, PIK3C3, IGSF5, CDYL2, KYNU, PLXNB2, HSDL2, KSR1, DERA, CREB3, ARHGAP12, WDR70, MPV17, SMC5, CTSS, WDR7, GPBP1, COL18A1, SELENBP1, ABHD6, ANKRA2, TXNL1, FBXL5, CDT1, SLC2A5, DOCK8, TIMCC, RASSF6, DSC2, AGMO, GNA14, ALDOB, ALDH7A1, WDR72, TM6SF2, PMP22, IL7R, PLPP4, ERCC8, EZR, GBA2, ZFYVE16, HBB, CA2, RNF20, NPAS2, TUT7, CLTA, RBP5, PGAP4, TCF21, ANXA7, ANXA13, ZFAND5, LRRC58, CCNH, GZMA, STAT4, ANTXRL, BST1, EEIG1, KY, NFIL3, CYP2D6, HAUS6, SEMA4B, CREB3L3, SELENOP, ST3GAL4, RPS21, RFK, FABP3, FA2H, RASEF, ARSI, IPMK, NME1, TTC39B, RXFP1, DAB1, MELTF, PCDH1, CPXM2, DCP2, MARCHF3, TMCC3, TJP2, P3H4, SLC25A13, ZZEF1, AMACR, ADAM10, HSD17B4, KLF6, HOMER1, PRKAA1, PALD1, SNX2, PCK1, NCALD, CSRNP1, BTF3, CAST, RHPN1, GM2A, TLR5, NDUFAF2, SEMA5B, ANGPT4, POLK, PLEKHN1, EPS8, CDKN2B, RICTOR, GPRC5A, TGFB2, COMMD10, PKP3, LAMC2, FABP4, CSTA, TMEM53, ATP8B2, SLF1, PLAA, MTREX, RPL38, TCEA2, PGD, MMP11, RGS5, LMO7, CCK, LPIN2, SECISBP2, P2RX1, SCD, GPR171, SLC2A9, KLF4, FAS, TMEM38B, MEIS1, PLIN1, HMGN5, CA5B, MISP, SLC28A2, ITGA8, EPHB2, LRRC19, APOB, KANK3, CETN3, TPH1, NOCT, PLCD1, CDHR2, SEMA3G, KAZALD1, IPO11, ZCCHC9, CORO6, LRRC8D, XPNPEP2, MTSS2, MAN1A1, DGAT2, SERPINB5, NBL1, DRD4, JTB, PIK3R1, THRSP, ATF3, CEP120, ECM2, EGFLAM, C4A, TENT2, CDH17, PTBP3, PCP4, PTPRC, XDH, DYSF, CDA, MYOM2, RNF38, NUP155, KLF10, NAA35, BHLHE40, SPINT1, SPINK2, PPDPF, CAAP1, PLA2G12B, ARHGEF10L, ASIC1, NRXN1, DDX4, FYB1, ATP2B1, OSBPL1A, YTHDC2, STARD4, SLC5A12, RHOBTB1, IL22RA1, LAMB3, HDHD2, CPEB2, UBAP2, RCOR3, PKP2, CYP3A7, EPHA1, MAP7D2, GZMK, IFRD1, ABTB3, CIDEC, BACH1, NCS1, ZNG1A, SKIC3, ALAS1, PLEK2, SEMA3F, ATP1A1, VPS13A, TPBGL, SLC5A1, SKAP1, XPA, CERCAM, DSG2, GLRX, APBB1IP, PREX2, MED18, GRAMD2B, MGAT5B, DHFR, BMP7, CXCL12, RIOK3, PKD1, ACAD9, CYP27A1, TRIM23, DCTN3, ACE2, DGKQ, SERPINB2, PRELID3A, PRDM1, NHERF2, TMEM167A, PFKFB3, CA10, MST1, PDK4, RYR2, ABCG2, SIDT2, ENPP3, GPR156, PLB1, DHX29, MMP1, CIDEA, FAM81A, ARSK, PLIN5, DIPK1C, RPL31, LPL, MUC2, TGFBI, FRMD1, GPR157, SLC30A10, DDC, SAT1, ABCC2, GPD2, ELP1, FDFT1, HEXB, KCNQ1, UGCG, MYH9, TIE1, TIMM13, PIGG, NTN4, LMBR1L, CDC42SE2, SERPIND1, SEMA4D, CZIB, BMAL1, PKD2L1, CDHR5, SREK1IP1, CADM3, ST3GAL5, BDKRB2, SORD
Column: 12864_2015_1778_MOESM11_ESM.xlsx-GGA_Ileum_1_con_high-Associated_Gene_Name

Genes (9): LIPI, SCD, SLC13A2, GSTA3, C8A, RYR2, ACTC1, APOB, ATP8B1
Column: 12864_2015_1778_MOESM11_ESM.xlsx-GGA_Ileum_1_con_low-Associated_Gene_Name

Genes (130): ARB2A, TPGS2, NOL6, NSA2, BHLHE40, RICTOR, TMEM171, ALB, IL7R, UBAP2, ZFYVE16, ALDH7A1, XPA, MTREX, LRRC19, FABP1, CAAP1, HCK, RGP1, RNF20, CDKN2B, KCTD19, MX1, PLEKHS1, ARSK, CDO1, DNAJB5, LAMB3, CCNH, HPX, KLHL24, PARP9, CETN3, AMACR, NRAP, NBN, SERPIND1, N4BP2L1, BTF3, HDHD2, GRAMD2B, USP18, MUSK, NOCT, DENND4C, SGK1, IDUA, CAST, SETBP1, MSH3, FOCAD, AGTPBP1, SPTLC1, ANKRA2, RNF213, HPGDS, SREK1IP1, IFIH1, WDR70, MTAP, KLF4, PMP22, MPZL2, ATP5F1A, PIGG, SMAD2, NAA35, HSDL2, CYP4B1, CPXM2, SKIC3, YTHDC2, PIK3C3, FGB, RHPN1, ZNFX1, SLC13A2, PRXL2C, ANXA1, SAMD9L, ERCC8, WDR36, GZMK, SLF1, POLK, SRL, SCNN1A, PPIC, MRPL50, TUT7, SERPINB2, EPSTI1, EPHA4, DCAF10, PTPRR, MBLAC2, TNN, GNE, C5orf63, SRFBP1, MYOM2, MGAT5B, TRAK1, ATG10, NFIL3, MOV10L1, TRIM23, LY6E, MRPL17, MAT1A, FOS, ARK2N, AP3B1, TPPP3, PPDPF, ARRDC3, GLDC, GLRX, RPS6, CCDC170, TRIM14, ELP1, HNRNPK, MRPS30, REG4, HNF4A, NPAS2, PLIN2, SPINK2, CMPK2
Column: 12864_2015_1778_MOESM11_ESM.xlsx-GGA_Ileum_1_low_high-Associated_Gene_Name

Genes (5): FGF19, RBP7, ST3GAL4, CYP4B1, ACOT12
Column: 12864_2015_1778_MOESM11_ESM.xlsx-GGA_Ileum_3_con_high-Associated_Gene_Name

Genes (11): FGF19, ACOT12, IFITM5, N4BP2L1, FUT3, ST3GAL4, GGT5, CYP4B1, WDR72, RIMS1, SLC6A20
Column: 12864_2015_1778_MOESM11_ESM.xlsx-GGA_Ileum_3_low_high-Associated_Gene_Name

Genes (27): TSPO2, PFKM, KEL, CA2, CXCL13, RSAD2, EPB42, HBB, GRIN3A, SLC43A3, IL1RAPL2, TUBB1, MFSD2B, NPTX2, TNNT3, LAMC3, RHAG, PLTP, ETNPPL, GNE, ZP3, ZBTB16, XK, TMEFF1, FER1L6, F13A1, AASS
Column: 12864_2015_1778_MOESM11_ESM.xlsx-GGA_Lung_1_con_high-Associated_Gene_Name

Genes (25): HMCN1, IL13RA2, CCL19, HSPA1A, SLC30A10, GGT7, RSAD2, LYG2, G0S2, MX1, FABP1, GATM, ZBTB16, THRSP, SPP2, MARCO, ALB, ALDOB, FGB, A2M, PATL2, DDX60, VTN, IFIT5, C1S
Column: 12864_2015_1778_MOESM11_ESM.xlsx-GGA_Lung_1_con_low-Associated_Gene_Name

Genes (56): EIF2AK2, TNNT3, TNNI2, SAMD9L, SLC30A10, VTN, SPP2, SPHKAP, FRAS1, RSAD2, STAT2, PARP9, EEF1A1, NANP, MFSD2B, C7, MYH3, LIPC, GRIN3A, PFKM, GATM, MOV10, IRF1, F2, ALB, CMTR1, H1-0, LIPI, RET, ITIH2, PARP12, CD36, XK, TTR, TAT, RHAG, SLC43A3, DHX58, ZP1, EPB42, ALDOB, HELZ2, SCG2, THRSP, TPK1, PATL2, HBB, FGB, RNF213, IFIH1, TSPO2, IFI27L2, PRPS2, CMPK2, KEL, ZNFX1
Column: 12864_2015_1778_MOESM11_ESM.xlsx-GGA_Lung_1_low_high-Associated_Gene_Name

Genes (5): BLOC1S6, NR4A3, SCN9A, SLC7A6, SLC35F1
Column: 12864_2015_1778_MOESM11_ESM.xlsx-GGA_Lung_3_con_high-Associated_Gene_Name

Genes (447): BRSK2, FAM107B, ARHGAP15, MALT1, PDE3B, SLC35F1, SASH3, ERBIN, IRF8, CD4, ZFAND2B, GRAP, NECAP2, ANKRD33B, RGS19, MOG, CBX7, RAB44, MAP3K8, FGA, PIK3CD, GPR55, PRKCH, ARHGDIB, P2RX7, SMC4, SEMA4D, GPR65, IL18R1, IKZF1, CCN5, ITK, CDC42SE2, GPR18, LCP2, STAT1, CALCA, RASSF5, CYTH4, STAT4, TLR7, VNN1, TM7SF3, TNFRSF21, HNF1A, GLIPR1, RNF208, CIITA, CD180, ASNS, RHOG, PROKR2, PRKCQ, CCR7, EMB, SH2B3, RHOH, PTGDS, DOCK11, CNRIP1, CTLA4, CYRIB, AMY2A, KIF21B, PLD4, GPR149, MMP13, GPR132, RGS9, LCP1, PLG, CDH23, SINHCAF, CD300A, AKAP8L, SAMSN1, GPR35, S1PR4, MFSD2B, RIMS2, CD8A, IL2RA, CCL19, ARAP2, CD5, IKBKE, ANKRD44, ADD2, IKZF2, CRLF3, IL10RA, UBAP2, CD226, STK17B, TNFSF8, ARPC1B, JAML, CD44, SLC16A11, GPR174, CARD11, INPPL1, PON2, SCIN, INPP5D, KCNK1, CD74, CSF2RA, GMEB2, NFATC2, SOD3, IL7R, ZAP70, IRF4, FNBP1, TRIM24, ASPG, RILPL2, ZDHHC21, MAP3K1, ERMN, SELENOO, CARMIL2, DMBT1, MADCAM1, BLNK, TNIK, IKZF3, PAX5, ADAM33, ASS1, TPRN, BCL2L14, GFI1, PINLYP, DHFR, FLT3, TOX2, VCAM1, ART1, ST6GAL1, CEP85L, PI16, JCHAIN, IL16, DPYS, SYT4, CXCR4, PRCP, CD40LG, PHOSPHO1, CXCL13, ABCA1, CCR5, IQGAP2, CLEC17A, MYO1F, GZMM, SLURP1, SPI1, MYO1G, B3GNT2, RFTN1, SPIC, MX1, DENND2D, SLC2A6, ZBTB26, SLAMF1, IGSF6, NUDT1, SOCS3, CYTIP, FMNL1, PIK3AP1, PTPN6, EDARADD, PIK3R1, MICAL1, SLC22A3, RUFY4, XCL1, SLC43A2, SLC25A16, PIK3R5, HRH4, CD83, KBTBD8, RASA3, GRK3, ELMO1, LIMD2, SKAP1, TTYH3, SATB1, RASSF2, OLFM4, UBASH3A, PTPRC, SMC2, RIMS4, TNFRSF13C, DNAJB9, IDUA, TRAF1, B3GAT2, SAMD9L, IL2RB, LYG2, CCR8, PHTF2, DDX4, VCPIP1, IFI30, ARK2N, MPEG1, LYZ, HIVEP3, IL17RA, NCKAP1L, MARCHF5, PRKCB, WNT11, CXCR5, NFKBIE, URGCP, BTK, LTF, STC2, SLC9A7, EOMES, ZNRF2, CAMKK2, ORMDL3, CD28, VTN, RIPOR3, MTAP, CSK, CD72, HAUS6, PRF1, RUNX1, LSP1, PAK2, PSTPIP1, TNFAIP2, GPR82, HVCN1, KCNH4, AP3M2, HSPA1A, FYB1, PRKCG, LEF1, CCDC88C, BLK, PLEKHO1, RIPOR2, LPXN, LAG3, DAPP1, SERPINB1, RUBCN, MGAT4A, RUNX3, H1-0, APBB1IP, ARHGEF3, CRACR2A, RBM38, NCF4, STARD4, CD79B, ZNF608, PLCXD2, PRR5, CA2, MYC, ADGRG5, RBM24, CTNNBIP1, EVI2A, ORC1, TLE4, GALNT9, SH2D1A, WNK4, BEND3, KEL, CBFB, S1PR1, HNRNPK, TGM4, TNFRSF9, JAK3, PTPN22, TMPRSS5, KCNK17, PTK2B, COTL1, TNNC1, PLAC8, ZYX, USP18, ITGB2, KIF5C, LPAR5, MED26, SYNM, SIAH2, WIPF1, ZFPM1, ARHGAP25, CREG1, CD8B, DOCK10, TMEM154, GLCCI1, SOX6, ARHGEF2, ITGA4, TRAT1, IGF2BP3, TXK, TLR6, POLR1B, IRF5, OTUD1, LIX1, TSPAN8, DAPK1, BCL2A1, PTPN7, CA13, PDIK1L, DGAT2, ICOSLG, HLA-DMA, CD38, DEF6, P2RY10, RAC2, DOCK8, ICOS, BCL11A, TNFSF13B, CD7, CNN2, BTN1A1, CST7, TNFAIP8, RGS20, SHC4, FOXI1, MGAT5B, SMAD2, IL20RA, KCNA3, TNFRSF18, P2RY8, FBP1, SLA2, CORO1C, SH2B2, FGB, CYB5A, EXOC1, NPTX2, RCSD1, ZP3, MZB1, HAGHL, GABRB3, GMIP, CRTAM, NUP210, SLC24A4, CLGN, BATF, CLEC5A, PLCG2, GINS2, ARHGAP45, WDFY4, BTF3, SRGN, OMG, SH2D2A, IL21R, NCF1, DGKD, CD3E, NHERF1, RASGRP1, APOA1, CYFIP2, CCDC69, PM20D2, IL2RG, HCLS1, CD3D, TMEM123, SYK, BACH1, AK2, TRAF3IP3, CMTM7, GPR171, TNFAIP3, TTL, SLC46A3, KDM7A, TIMD4, DOCK2, GRAP2, DNAJB2, PGC, GNE, EPSTI1, DBR1, CPZ, FAM117A, IL4R, LIPI, ENTPD5, DMTN, LEFTY2, DOK3, LRRK1, THEMIS, TAGAP, SNAP47, PRPSAP2, MAST3, TRA, SYNGR3, TMEM156, CD247, DENND5B, CENPF, NAPG, SENP7, CELF2, GRK4, RUBCNL, OSTF1
Column: 12864_2015_1778_MOESM11_ESM.xlsx-GGA_Lung_3_con_low-Associated_Gene_Name

Genes (546): MARCHF2, PPWD1, PLG, NAV2, DEF6, MAP3K1, MALT1, IKZF3, TAGLN, GINS2, S1PR4, MARCO, USP18, CCN1, TGFB2, CARD11, DUSP1, FST, FNDC1, MYH7, ICOSLG, BTK, CORO1C, GIN1, CCDC3, KIRREL1, DDX4, CNTNAP1, CD7, IKBKE, IQGAP2, HAUS1, ST6GALNAC6, SPTB, CCR7, ERBIN, CLEC3B, MMP11, E2F2, ZNF638, ITGB3, BCAT1, RUBCNL, SMAD1, MRC2, THBS2, DOCK11, CD8A, HSD17B4, PSPH, RCSD1, CNN2, HCK, ERMN, GPR82, HEYL, IDUA, HLA-DMA, GPR132, QNG1, CD3E, SDK2, SMC2, IL18R1, HEXB, SMAD2, COX7C, ACAA2, LOXL3, PLCD3, CD8B, OSTF1, PLCXD1, GFI1, LCP2, CD44, XRCC4, SARDH, SECISBP2, TRAT1, RICTOR, EVI2A, CIITA, MRPL50, HNF1A, WDR36, SYT4, POC5, PLEKHO1, MRPL17, SRFBP1, HOOK3, VCAM1, MYO1G, DAPK1, UBASH3A, RASSF5, GNE, TRPC6, C1QTNF2, TNFRSF13C, ARHGAP15, KIF21B, MTAP, PRCP, SERPINB1, DENND4C, ZCCHC9, RNF208, CD72, SCARA5, SYK, EMB, GPR65, SPRY3, ZNF608, LATS1, CBX7, CSK, TMEM156, CNRIP1, ARHGAP25, PLCG2, SIK1, FHL1, SLBP, NFATC2, FGG, NR4A3, P2RX7, RERG, COTL1, LOXL2, SCARA3, CD40LG, IFT74, IL17RA, DCTN3, VIL1, LTB4R, FYB1, CCR5, FGB, GLI2, MPL, RAD1, JCHAIN, APOB, AKAP8L, TARS1, SLCO6A1, APTX, SGCE, ALDH7A1, TMEM175, EGR1, RUNX3, DMXL1, CAPSL, SLC22A3, GPR18, ITK, CCN2, GMFB, SMTN, LIMD2, DOCK8, TRAF1, IL21R, HMOX1, GP1BB, FANCC, GRAP2, PIK3AP1, SAMD4A, IL2RA, SPTLC1, FMNL1, RET, AOAH, IL16, GRAP, FER, ADAMTS2, RANBP3L, HNRNPK, ZFPM1, OTUD1, KIF24, MTREX, CD4, CROCC, GRK3, FAM78A, PTPN7, TBCA, SYNGR3, DIMT1, ARHGEF2, KCNK17, UTP15, NSA2, PIK3CG, NUP210, ALB, FGA, CD79B, RNF20, IL7R, SLF1, LYSMD3, CLTA, KCNA3, INPP5D, HVCN1, H1-0, SLC2A6, NPAS2, OLFML2B, IL2RG, ZFAND5, LY96, PHAX, NCKAP1L, GPR174, DHFR, ICOS, SLAMF1, PROKR2, CMTM7, TJP3, MPEG1, LPXN, ERCC6L2, CYTIP, MED18, PRKAA1, TGFB3, COL4A2, CDC20B, RIPPLY3, MZB1, GPRC5A, DAPP1, GPR149, ANKRD44, YTHDC2, PHTF2, TUT7, TRMT10B, SPEF2, BEND3, PLAC8, CD5, ITGB2, MYO1F, INSRR, PIK3CD, LAPTM5, PRLR, DGAT2, LIPI, CLGN, CYFIP2, SATB1, AMY2A, DOCK10, PRKD3, SKIC3, AGGF1, APC, CHAC1, NR4A2, C9orf85, SUN2, KCNJ8, ARHGEF3, HSD17B7, CISH, STARD4, VCP, TMEM123, SERPINB2, COL8A1, CERS1, ANKRA2, CHAD, UBAP2, DNAI1, CDH23, LRRC8B, SPIC, SLC15A4, EOMES, PRKCB, MRPS30, SUSD3, IKZF1, ERAP1, PAX5, LEFTY2, SCIN, GPR157, MICAL1, FOS, RAC2, WDFY4, PPIC, DES, CD3D, GPC1, FXYD6, TLR6, GJC1, P2RY8, PIK3C3, KEL, PIEZO1, SASH3, GLIPR1, CD274, NUP155, ITGA11, IFI30, CERCAM, ARHGAP45, NUDT2, CSRP1, KPNA2, CCNH, ATP5F1A, SMC5, TSPAN8, S1PR1, CXCR5, ARB2A, LCP1, SEMA6C, RASGRP1, PIK3R1, WNT11, GREB1, CSPG4, SLC51A, LAMB2, PI16, PINLYP, TMEM154, SRP19, THEMIS, PUM3, SMOC1, PLAA, ELK4, CEP120, DOCK2, PDLIM4, TRIM14, MADCAM1, SLC46A2, PRPSAP2, SETD9, PIAS2, PTPN6, ARAP2, CCL19, PTPRC, TMEM38B, TRABD2B, CEMIP2, PTK2B, BRIX1, GMIP, MAP4K4, CEP78, ORC1, GZMM, MFNG, PDE3B, NKX2-8, CCN5, LPAR5, DGKQ, BLOC1S6, TENT2, PARP8, PLD4, ZDHHC21, PRR5, SEMA3F, SPI1, MGAT4A, RPL37, RGP1, SREK1IP1, WNT3A, BCL11A, SH2D1A, TLE4, ZBTB5, TNC, MAN1A1, ENPP2, RFTN1, UBA7, TNFSF13B, IPO11, IL20RA, RGS4, WDR70, VNN1, IGFBP5, MITD1, STAT4, LNPEP, LEF1, TBX2, IL13RA2, PLIN2, MTSS2, DENND5B, SLC7A6, TXN, SLC24A4, GPR55, STK17B, NCF1, VAV3, ERCC8, CD28, WNK4, NAA35, B3GALT4, ANKRD33B, HEATR5A, FAM107B, AGBL2, AFF2, MMP7, TNFRSF18, PIK3R5, KCNQ4, STK38, SLC6A14, ATAD5, AP3B1, SPATA4, SLC4A1, AREG, FOCAD, ELP1, TLR7, GPR34, RASSF2, APBB1IP, FEM1C, CDC42SE2, NOL6, CCR2, PGGT1B, RNF223, TXK, TAT, GRK4, BTF3, RBPMS, SMOC2, RIPOR2, CYBB, XCL1, PTCH2, RASA3, TNFRSF9, EDARADD, GALNT16, WIPF1, ANG, CD247, GPR171, HAUS6, GAK, LIPG, SEMA4D, IRF5, STRIP2, ZAP70, DCP2, XPA, HDHD2, CCDC69, ATF3, TXNL1, DBN1, RILPL2, RPS6, PEAR1, LYG2, RUNDC3A, CXCL13, CD74, SAMD9L, CLEC5A, PIGG, TDRD7, LMOD1, TTYH3, HCLS1, ACOD1, BRSK2, SREK1, CLEC17A, MGAT5B, TNFAIP8, CD226, PPIP5K2, ST6GAL1, RPS23, IGFBP4, APOH, CTSS, LIX1, JAK3, PRELP, DGKG, COL16A1, CSF2RA, IGSF6, NCOA3, NES, TMEM167A, KIFC3, SAMSN1, RP2, BTN1A1, NCF4, ITGA4, FCHO2, LDHA, PLXNC1, PSTPIP1, CWC27, FBP1, IFITM1, BATF, ZBTB35, CYRIB
Column: 12864_2015_1778_MOESM11_ESM.xlsx-GGA_Lung_3_low_high-Associated_Gene_Name

Genes (247): LY86, HELZ2, IFNAR2, IFITM2, TUT4, MAB21L1, USP25, CMTR2, NRG1, DNAH10, UBASH3A, DNASE1L3, SLC25A15, BCL2L15, NPNT, ADA2, TDRD7, GPATCH11, MARCO, B4GALNT4, IFI35, TCIRG1, NLRC5, SLC6A14, TRIM25, DST, IFITM1, USP18, PLA2G6, CLSTN3, SLC26A11, MX1, CILP2, OTUD4, MOV10, TAP2, MCRIP2, EHHADH, RNF135, URGCP, ZNFX1, CCKAR, BLK, COLEC10, ENDOV, NALCN, NR0B2, DHX58, EGFL6, OGFR, SLBP, PTCH2, CD101, RILPL2, CCL4, IRF7, GPR15, FBXO32, APOBEC1, BCAP29, SLC25A30, IMMP2L, B3GNT7, DNASE2B, CARD11, COL9A3, RASL11A, RASGEF1B, TOR1B, DDA1, TTC31, CCL19, AJM1, AGMAT, RPAIN, ARHGAP15, NMI, MCF2L, P2RX7, TTC3, ATP8A1, CTSL, VCAM1, CYP2D6, RARRES1, AADAC, SLIT1, SORD, ABTB3, C3AR1, PTGS2, VASH1, SAMHD1, ATP6V0A4, C1QB, ATP5F1E, CTSS, IGF2BP3, TRIM13, EPSTI1, KLHL5, MRPL30, KIF17, EFR3B, CD274, SPI1, ACKR2, SSC4D, FBH1, DCXR, IL4I1, PHF11, RAB21, DIO2, GLOD5, CNP, DRAM1, CARS1, MELTF, MAMDC4, WDFY2, SOCS1, TMEM14A, TDRD6, KCNRG, ITK, TMEM106A, SOX18, KCNF1, TRIM35, DNAJC13, CDH12, FKBP5, TLR7, ACAD11, CTSB, LPAR6, ANTKMT, LPL, MAP3K8, RUBCN, IFIT5, SULT6B1, PTPN7, MLKL, RIGI, ADAP2, STOML1, CD8B, GCH1, ZBTB16, SLC7A6, IL31RA, GJB1, MELK, TAP1, ACOT7, MAB21L2, ATP10A, PHYHD1, PARP9, SLC71A2, ETV7, TNFSF4, PYURF, ZCCHC2, GPX8, LIPA, RBM43, LYZ, CMPK2, B4GALT1, DDC, SHISA5, FAM149A, RSAD2, CRYL1, RRH, LNPEP, IFIH1, RNF213, OASL, IKBKE, WFDC2, MITD1, TENT5A, ZC3HAV1, CFHR1, SLITRK6, UNC93A, STAT1, SLF2, TMEM150C, CNOT9, HEY2, PLBD1, TXK, IKZF3, PXK, NELL2, SELP, CMTM6, ARRDC1, ACER2, ADA, RBP2, SLC25A29, C1S, CD3D, SCARB2, P2RY14, MTARC2, GJA1, PNPLA2, ABHD6, EEF2K, IRF1, ISG15, ADAR, DTX3L, AMN, CMTR1, PARP12, SNX3, CD36, ENDOD1, TNFSF10, SEMA7A, CGAS, ETNK2, TMEM213, GPR160, RNF208, NCOA7, KYNU, STX17, CCL13, NPTX2, FBXO40, CCL3, CD226, CCR5, SALL1, SAMD9L, SLC19A2, CDR2, PLAC8
Column: 12864_2015_1778_MOESM11_ESM.xlsx-APL_Ileum_1_con_high-Associated_Gene_Name

Genes (42): TENT5C, COL9A3, CCL3, STAT1, IFITM1, CD209, OASL, MOV10, JCHAIN, CMPK2, CMTR2, RSAD2, CCL4, GP1BA, ISG15, RNF17, RNF135, USP18, CCL19, ZNFX1, DHX58, EPSTI1, C1S, HELZ2, IFIT5, IRF7, RNF213, SAMD9L, RIGI, CUZD1, SOCS1, P2RX7, IFITM2, C1R, CILP2, PLAC8, VCAM1, MITD1, HERC5, SLFN11, MX1, TRIM35
Column: 12864_2015_1778_MOESM11_ESM.xlsx-APL_Ileum_1_con_low-Associated_Gene_Name

Genes (78): LRP2, MTARC2, UNC93A, CUBN, NELL2, PLAC8, EPSTI1, PTCH2, DECR1, ZBTB16, CMPK2, SSC4D, CD36, ADAM8, AMN, RBP2, STC2, UBASH3B, CDR2, B3GNT7, IFI35, HOXA10, PAQR5, ABCG8, LCT, SLC35B4, FAM13A, CYP2R1, CMTR2, KIF17, DCXR, SLIT1, NDRG1, PPARG, SORD, SAMD9L, HOXA11, SLC6A14, STOML1, APOBEC1, MAMDC4, WNK2, PYURF, TRIM46, CCK, AKR1D1, CFHR1, AGMAT, HOXD11, SULT6B1, MELTF, TMEM9, LY86, MARCO, CD101, RARRES1, FBXO32, ATP6V0A4, TP53I3, FAP, NMI, GNG4, ETNK2, PPARGC1A, DNASE2B, FKBP5, CRYL1, MALRD1, ABCG5, FABP6, PTGDS, C1S, IFI27, CCL3, SLITRK6, AKR7A2, PLA2G6, TMEM213
Column: 12864_2015_1778_MOESM11_ESM.xlsx-APL_Ileum_1_low_high-Associated_Gene_Name

Genes (902): SNRPF, GPATCH11, ITGA9, SACS, CENPU, IRS1, CST7, NDP, PSMD4, CLIC6, MXRA5, SEMA4B, SLC25A20, SCUBE2, FAM78A, COL12A1, RFC2, LAMA3, PTPN7, OCLN, TXNIP, TSPAN15, KDM2A, LIMD2, SERPIND1, CAPN1, TBX3, CTSB, SPARC, LRIG1, TLE3, NMI, IL33R, SHCBP1, PLEKHH1, CLK1, EPHA1, GRK3, CTSL, DSP, SEMA3F, ANPEP, EPS8, CELSR3, RAPGEF5, MYH10, HTRA1, DTX4, FKBP5, INSR, DNAH3, DPT, EREG, SVEP1, ARID5B, PIM1, GSN, MMRN2, ZBTB16, SLC35F2, CD4, LTA4H, FAXDC2, LIMK2, EPB42, RERE, JUP, VCAM1, STAT1, RB1CC1, CCNA2, ACOT12, MTA3, CCDC3, ROBO2, CENPF, LAPTM4B, ARHGAP45, ADGRG6, SLC25A4, CHAD, ZC3HAV1, MYL4, SBNO2, CIDEA, PRELP, SQLE, DCXR, PDGFRL, NICOL1, SPINT1, NGF, LACTB2, CDH11, USP18, CPZ, FOS, CDK14, DEDD, ELOVL1, FNDC1, SMIM14, FBXL22, DTYMK, ADSS2, ZNFX1, IFITM2, SDR42E1, CARS1, TSC22D3, WFDC1, OSBPL1A, RASL11B, PCOLCE2, IFITM1, CMTM7, RACGAP1, CEMIP, AADAC, ENPP7, DDX49, TSPAN8, BAG3, FBN1, JADE2, CAB39L, LRRFIP1, ECRG4, ENPP6, HDLBP, SEC14L5, SLC26A5, BAIAP2, CSMD2, NR1D2, ICOSLG, PARP9, MGP, RRM2, SLC5A1, PARM1, SDC4, ISX, PARVA, ABCG8, SLIT1, DNAJA4, CDHR2, PDK4, PLA2G2A, LIMS2, CYP46A1, ALDH1A2, CLCN2, DKK3, SLC25A22, POPDC2, TJAP1, SLITRK6, CREG1, NFKBIA, SH2D7, PRDX6, COL1A2, CDC20, ST14, MECOM, ARRDC1, ETNK2, NCMAP, TNFSF10, DKK2, ROGDI, NRP2, ACOT13, TPK1, PCDH1, LINGO1, FBLN5, SCARB2, GNPDA1, SLC38A2, CFL2, MAOA, VCAN, PIF1, REEP6, LHFPL7, RNF223, YPEL1, FBRSL1, LRP2, TAP1, PTGFRN, JMJD6, CPT2, SGK1, ELOVL3, KLF3, TMEM106C, CRISPLD2, TFF1, OGN, CDC42, TK1, TP53I11, NDRG1, ACAT1, SORD, NPHP1, VIM, CALB1, FDFT1, UAP1, FRK, FAM107B, C1D, LAMB3, AP4B1, MSRB3, CENPP, NSDHL, ITPR2, WSCD1, ESRP2, CDK1, CFAP96, NRBP2, THBS3, IFIT5, PCP4, GLP1R, MAMDC4, SKA1, CLEC3B, HYAL1, CXCR4, IFIH1, RASL11A, MCF2L, TTC3, PODN, RASGEF1B, COL4A2, MLLT3, RIMS1, CCDC80, SLC16A10, ARL4A, TCF7, RAB20, TMEM213, SPIC, FNIP1, CDH1, TRIM46, TMTC4, PLAC8, APOLD1, ATP10B, MLXIPL, TECTA, ATP2B1, FREM1, GCAT, CREBRF, PAK4, OTUD1, NOX1, CD74, FAS, SKA3, IL17RA, LEF1, GPR146, ZCCHC14, ADM, HEBP1, SLC9A2, SEMA3G, MALT1, MINDY1, MBOAT2, CLDN3, PLEC, NGEF, MRPL57, KCNJ15, SDCBP2, NCEH1, PTH1R, RBM43, LRRC8D, IRF7, ASAP3, DNMT3B, NT5DC4, SLC6A14, FABP1, TTC31, NCOA1, COL4A1, PRR16, CREM, PDE9A, SYCP2, WWC1, FABP6, ADORA2B, TOP2A, SLC16A1, MTMR8, ROS1, HSPB8, DIO2, WDR86, ZCCHC2, DRAM1, FBN3, MELTF, PLP1, IGSF10, ADAM12, APCDD1L, VSTM4, PNRC1, GEM, FRMD4B, TSPAN1, ANK1, SLC5A3, KIF15, TENM4, B4GALT5, TRANK1, YBX1, FABP3, CHN2, CLPTM1, WWC2, EPHX4, SULF2, AIF1L, RHOD, HBP1, CASP1, SLC51B, NUF2, SLF2, TMEM63C, TJP3, KLF2, ATG13, CNTN4, PARVG, TDRD7, MISP, PKP3, C2orf76, CRY2, PMP22, PPARD, FHIP1A, DDX23, MFSD8, CMTR2, COX6C, PCNX2, LBH, SPATS2, ELN, NDUFA12, KCNMA1, SCG2, COL6A2, ECHDC2, CAPN5, CSF3R, CDR2, NUDT14, LTBP1, CBX8, TCIRG1, TAP2, COLEC12, MMP2, GINM1, ZBTB39, B2M, CXCR5, IGFBP7, ANGPTL4, NDUFS6, CEBPD, DTX3L, PARD6B, CDK18, FHL1, SPSB3, SHC1, MACROH2A2, CFAP410, OLFM4, EPB41L4A, CMIP, OMD, LRP12, CLIP1, ARHGAP15, HSD17B11, SORBS2, SGMS1, TMC5, PRKG2, APOD, CMPK2, B3GNT7, IGSF9B, PHLDA2, RBP2, STAR, MCL1, PPP2R2A, IFI35, SHISA2, CUZD1, SLC7A5, DGAT2, MUSTN1, GLA, PLA2R1, ADAR, SYNPO2, TBC1D9, CPNE7, LCNL1, ZBTB22, MUC13, CTSK, LUM, SUN1, CLDN10, C1QTNF7, ASPN, WFDC2, PER3, SORT1, COL3A1, ARHGAP35, IFRD1, MAPK13, RYR2, COL28A1, ADAMTS12, PLA2G10, PGM5, DHCR24, DOCK11, SLC35E4, NT5C1A, GART, ARHGEF11, BCL2L15, EMC2, DNAJB1, CISH, RSAD2, TRIM25, HELZ2, ARAP1, MPND, SLC1A6, ITGB4, KPNA2, IGF2R, MYH11, STMN1, COBL, GSDME, CTSD, COL6A3, AHNAK2, CD79B, TMC7, RHAG, MPZL2, SYNJ2, ABCA3, NUSAP1, BCHE, RCN1, EMP1, NIPSNAP2, TPM2, URGCP, SLC9A3, KLF10, ST6GALNAC1, PCSK9, EGR3, IL13RA1, SERINC2, STOML1, AMN, JCHAIN, CAT, ABCC5, KIF14, F10, LPIN1, KYNU, C1orf116, CNKSR2, POF1B, CDCA8, USP19, ADAMTS1, EGR1, TMEM125, VPS37B, SLC26A11, AGBL5, SYNM, RECK, CERK, DDX60, ACACB, ITM2C, TMEFF2, LMAN2L, OTUD4, NFE2L1, CGN, KLHL10, ATP8A1, MCOLN1, SERPINF1, PARP12, RILP, SLC6A20, MYO18A, BHLHE40, IDI1, CLCA1, SLC25A47, NID1, ACAT2, ATP11C, CDX2, RAB11FIP1, RNF135, LPIN2, SARM1, SLC25A3, SEMA3D, ATP6V0A4, NUAK2, BCAR1, SCUBE1, HIPK3, SLC11A1, PRUNE2, NELL2, GASK1B, RAPGEFL1, SPRY1, CCL4, CMTR1, TTC17, PAQR5, SESN3, CPNE3, TEN1, APOBEC1, SLC35C1, IRF1, OTUD7A, FKBP10, PTPRJ, SERPINB10, RGS9, ACER2, TPX2, ABHD6, TMEM184B, P4HA3, TPM1, GXYLT2, ALDOA, BSDC1, GADD45B, SOCS3, SERPINE2, ETNK1, SLIT3, BMF, CIDEC, ARHGDIB, PPARG, ECE1, CHKA, PRR11, MERTK, CSRNP1, ENDOD1, TEAD3, XDH, DUOXA2, BLTP2, GCH1, ANO6, CAPN6, AHNAK, PRPSAP2, C5orf22, ISG15, DBI, CLIP2, ADAMTS17, ACVR1B, PTP4A1, ABCA1, MOV10, UST, SRCIN1, ACMSD, CD164, TBC1D22A, UQCRB, MGST1, GALNT8, F5, TMEFF1, ZDHHC2, SUPT5H, DLL4, PCDH18, DCN, PERP, NFIL3, AHCY, RIPOR2, KDELR3, ACTA2, HES4, KCNMB2, PLK1, CHST11, CMKLR2, CRYL1, CTNND1, IFNGR1, FILIP1, GRAP2, HMOX1, HBA2, LAMC2, ARRDC2, CSRP1, IFI27, SLC2A5, ACSL1, PHYHD1, ASPM, DHCR7, TMEM71, SLC34A2, PLEKHN1, GDF10, CCL3, HNF4A, TNS4, ZBTB17, MX1, ETFDH, DENND2D, RNF19B, SSC4D, ACSF2, PROKR1, FBXO34, RPL39, RHBDF2, PDE4DIP, EPHA2, UPP1, ELL, SLC15A1, NPC1, CDKN1A, PLIN2, CDH3, GUCY2C, ACOT8, FBXL20, HMGN3, NIBAN2, FN1, B4GALT1, RASA2, MVP, SAMD9L, SCPEP1, TUFT1, CD22, D2HGDH, DYNC1I1, SLC25A33, IRF4, FBXO32, VASH1, COMT, OGFR, CPXM2, C1S, PTTG1, ACAD11, BUB1B, SLC25A15, DOCK8, TOB1, MITD1, MATK, SLC20A1, F2RL2, DENND2C, KCNK5, ANKRD10, PCMTD1, ANKH, ANXA1, CHST14, MSMO1, FUT3, PLD4, PIM3, PTGR1, TMPRSS2, GPR160, CNNM4, HSPH1, SAMHD1, FOXO4, S100A13, CYP51A1, CP, SYNE3, SP1, TFPI2, EDN2, LAMA4, CREB3L3, JUN, NFKBIZ, SPIRE2, HOPX, COXFA4, COL8A1, SIK1, CCNF, FAM13A, MRPS15, CXCL12, SGCG, CFHR1, ANLN, FBH1, HMGCS1, TNFRSF6B, LY86, TNXB, WDR24, FYN, SFXN1, ZDHHC5, ASAH2, GPRC5A, HYAL2, MYLIP, DNMBP, PSEN1, ACSBG2, NOX4, CPAMD8, RAB43, GLUD1, SLC26A3, SQSTM1, ALDOB, AMPD2, HIVEP3, PFKP, SLC35E1, RNF213, COL5A1, ATP5MC3, ELF3, TADA1, FOXO3, ZC3H12A, PDE4B, SOD3, RFFL, FLII, CPT1B, PLCD1, HERC5, PRKCQ, RHOBTB1, ZFAND6, PLXNC1, CKAP4, B3GALT5, LEAP2, POLE3, COL15A1, IGF2BP2, TENT5A, RASD1, COL17A1, RANBP9, ITGA8, DOCK2, ABCG5, CTDSPL, TP53I3, COTL1, DMD, MAF, FSD1, MARCO, PEPD, SAT1, ENGASE, ANKRD50, TXNDC5, MAP3K8, CHRDL2, FBLN1, EPSTI1, CILP, CD209, CKB, KANK1, ACTG2, RUBCN, CELSR1, PLEKHM1, CIITA, ADAMTS2, DSG2, MYL12B, SFRP1, IKZF1, CCR4, STEAP3, NDRG4, P2RY8, BAIAP2L1, YIF1B, GRB7, STAT3, DUSP16, CCR7, S1PR4, RIGI, VPS51, SNAP91, C1QTNF4, COL1A1, IFT122, SHMT2, DSEL, DMBT1, SLC2A9, HBM, SIDT2, PDCL3, SOD1, IFI6, USP44, MAP2K7, EHHADH, GABRR1, C1QTNF2, FOXJ2, SCARB1, SLC23A1, OASL, NFU1, DHX58, TACR2, ADD2, S100A9, PTS, ITK, CHGA, ANXA8, GSTT1, KIF11, CDO1, AEN
Column: 12864_2015_1778_MOESM11_ESM.xlsx-APL_Ileum_3_con_high-Associated_Gene_Name

Paper: PMC4523026 (part 1 of 3)
